Paper: PMC8072996
Source: Rummagene, which extracts columns of genes from supplementary tables. Genes are given as human symbols even where the study used another organism, and not in the table's order.

Column: CJP2-7-243-s002.xlsx-Table_S2-Unnamed_2
Caption: mutated in our panel are shown in Figure 2 and in supplementary material, Table **S2**  Table S2. Mutations in the aGCT validation cohort  Click here for additional data file
Genes (32): SMAD3, CFAP44, KDR, ZP1, STK31, POLR1B, GLI1, SLITRK2, KCMF1, KANSL3, KMT2D, CDKN2D, DOCK3, TP53, WNK2, WDR72, PIK3R1, GANC, TSKU, CCR5, TRO, NOX1, DNMBP, FOXL2, NLRC5, NDUFA10, GRIA3, FOXP4, MPHOSPH8, KDM5C, ACSS1, BMP7
